Paper: PMC11658306 (part 1 of 2)
Source: Rummagene, which extracts columns of genes from supplementary tables. Genes are given as human symbols even where the study used another organism, and not in the table's order.

Column: 12964_2024_1977_MOESM2_ESM.xlsx-Table_S7-Supplementary_Table_7_Differentially_expressed_genes_between_the_high-_and_low-risk_groups_in_training_set
Genes (2080): GJB4, ANKRD44, NR0B2, RASGRP2, RPL5, MRPL51, MEI4, CLEC19A, ALDOC, AGAP5, TOX, NLRP1, PSMC1, LCP1, OR52N4, CCNG2, KLHL15, C3orf80, TMEM151B, PARL, RPS23, TBC1D1, NDUFA8, PKD1L3, TMEM89, CCDC34, RIC3, PDE4C, KCNQ3, ERVMER34-1, ADH1A, STAT4, IRF9, MTDH, BARD1, ZNF732, RNASEH2A, TREH, HSF2BP, TIMM13, LYAR, DNM1, MAGOH, ACAP3, NDUFAB1, ABCG5, KIF20A, UNC13C, HILPDA, NLE1, EEF1E1, TSSK1B, RPL10A, MRPS14, SULT1A2, UQCC2, SLC35G6, UBA7, ATG16L2, GALNS, UBE2V2, NUTM2G, DOK7, NKAPL, PFKFB3, CATIP, RAD21, FAM117B, NPM1, SPDL1, OXCT2, CCR10, MMP17, RFPL4A, ISOC2, TAS2R46, CAPN3, CBY1, CHAC2, MIS18A, ETV3L, MALSU1, ADAMTS6, DNAJB8, SEC61B, BUB1B, STAR, SLC17A4, EDDM3A, RNF112, RGPD2, IL5, CLDN14, LSM10, TSGA10IP, TRAPPC6A, AKR1C2, GOLGA8J, ZNF90, ASPA, PIGH, LOC102724594, LRRC37A3, PBLD, BICDL1, ANXA10, AURKB, ASPG, L3MBTL4, SNRPD3, SOX7, CTDP1, DNMBP, AIRIM, ITGAE, CSE1L, RFC4, CCDC188, GRPEL1, ATP5PF, DDX47, RASAL3, BRIX1, HSPG2, CCL18, SIX1, ECI2, SELENOF, PCNX2, TMEM86B, PTGER3, ARHGEF10L, APOBEC3D, ATP5PD, LAMB4, PCSK1, TMEM82, SYTL1, COX6B1, AICDA, RNF113B, ADCY7, UBAP1L, CRACR2A, SNU13, RPA1, IFT56, TNXB, SPMIP3, KANK4, ACKR5, LHFPL4, SEBOX, KIRREL2, BOK, GNG8, OR51I1, RIN1, CAPN11, FBXL16, ATP10A, CEACAM20, SLC6A1, EIF3H, SERP1, CKS2, CMSS1, JAKMIP3, SLC7A4, KIR3DL1, NEIL3, PGAM2, OPN1SW, CNTNAP3B, C1D, CLNS1A, KCNG2, PFDN4, SUMO2, SLC19A2, PABPC1, C10orf105, PDCD2L, CORO7, TNFRSF6B, CCDC146, MDH1, CBX1, RAD51AP1, RCHY1, H3-3B, SMIM13, SUMO3, KCNAB3, COL4A3, RPL22, GRM2, KIRREL3, HSPD1, SEC14L2, BZW2, CETN2, ATP5MG, WNT16, PANX3, RPL30, SHOC1, MYO7A, TTYH1, ENOPH1, IL23R, PLEKHG7, CDCA5, TUBB3, DCTPP1, NFATC2, TRAPPC3L, RPS19, RPL21, ATP5F1E, MAG, PARP15, VWCE, KCNC3, MYC, LIPG, NDUFB9, PNO1, WDR12, GSTT2B, FYN, BLID, KRT72, TMA7, AKNA, RPL8, GPR68, AMDHD1, ZNF77, CD160, TSHZ2, LRCOL1, C20orf204, RDM1, SAMD9, LAMTOR2, BEST1, SH2B2, SLC25A32, CCDC88A, KCNJ10, NKX2-6, PTCH2, TSHR, PIMREG, PPM1N, CSMD2, CLEC18B, RPS4X, SEMA6D, ZNF575, HCRT, RPS6, PDE1B, MMP20, CLDN20, GLYAT, HNRNPA0, CORO2B, EFCAB8, MPZ, LRATD2, CMIP, LRRK1, NME2, FXYD5, BEGAIN, GTF2A2, CENPA, DSCC1, OSR2, TTC7A, TECTA, APOH, SMR3A, VTN, SYNE3, AQP5, DRD4, RPS25, SLC16A14, ANAPC11, GRPR, H2BC7, ANTXRL, EIF3E, ZCCHC18, SNRPD1, PNMA5, RPL9, TAPBPL, SLC24A2, GART, ACOX2, COL4A4, ST6GALNAC1, ZNHIT3, C12orf42, TTR, USH2A, RPL32, TYMP, FARSB, HORMAD2, CATSPERT, F5, GABBR1, RPL7A, CHRNA5, CACNA2D4, REP15, KDM6B, CES4A, RNF139, ST3GAL6, GEMIN2, VSIG1, PCDHGA9, ZNF804A, SCUBE1, PAICS, LNX1, TMEM106A, ZNF581, PPP1R42, HDAC10, EPS8L1, CYP11A1, EVC2, UGT2B11, ARHGAP11A, ALPK3, NRG2, CA5A, FAT3, TSKS, SCN3B, NEDD8, FAM170B, BACH2, GLO1, PFDN2, IL9, DOK3, COL13A1, SACK1D, LAG3, MT2A, PIK3CD, SLC39A5, DMRTA2, ESPNL, FOXB1, A1BG, PCDH1, GCNA, SEPTIN14, CRYBB2, RIPK2, GPBAR1, SLIRP, S100G, COPS5, TIPRL, MZT1, FFAR3, FXYD7, RAB39B, BEAN1, ARHGEF40, GPR20, MRPL21, TULP1, MRPL39, YAP1, CHMP4C, KIF18A, FAM228A, LHX4, GALNT8, UQCRH, RPS3A, SPMIP11, NBN, GPR160, ADRA1A, PTH1R, RHOF, FAM20A, C8G, CCNB1IP1, EGFR, SEC11A, CNPY1, EHBP1L1, SLC30A10, KCNH3, SLC29A3, KIF2C, MIA, DRC2, BANF1, DOCK10, CDH20, PTGES, PALD1, PRMT1, FAM162A, TNIP3, OR2AT4, PROB1, CENPL, MORN2, TMC8, NYNRIN, ZFAND1, PSMB6, IL26, POU2F2, ZFPM1, TMEM126A, MPIG6B, SRP9, RSL24D1, MTX2, GP1BA, TVP23A, ZAP70, CLEC4M, CYP4F8, FAU, PCDHGA7, DLGAP3, KLHL1, KRTAP5-7, B3GAT1, GALNT9, QRFPR, RCC1, TAT, ARHGEF2, LAT, MTX1, UTP23, IMPDH2, CRB2, AMPD3, CDCA2, EEF1G, LYSET, CCT5, KCNA2, WFDC1, TRIAP1, PLD5, MRPL14, CARD9, HGFAC, ZNF706, MYO1A, KCND1, YEATS4, TMEM200C, FRMPD3, NCBP2, ZNF146, SESN3, BAG2, GRIP2, ABCA1, NCOR2, MICOS13, CYP4A22, MRPS33, SPDYE5, NME8, COL9A1, AUNIP, COXFA4, GABRP, PTCHD4, ADAMTS14, TSPAN11, DNAH1, POLR1E, PROKR2, POLR2L, RPL18A, UROC1, SPDYE2, CBX3, TOP2A, DPH5, WNT5A, RGS6, SLC25A34, STMN1, GGTLC2, MEF2B, BAHCC1, STK10, PRKCG, RASGEF1A, RPL4, SLC6A11, NAXE, EEF1B2, NCKAP5L, NIPSNAP3A, CAPSL, METTL5, TRIM55, RRM2, MEIOB, CAMK1D, OXT, NMD3, PLK4, NTAQ1, CORIN, PTPRN2, CHST4, GAL, SGO2, RELL2, FAT1, COQ3, PSMA6, ELMO3, MTAP, PKD1L1, PLXNA2, FFAR1, MRM2, DYNLL1, ITPRIPL1, CYP2E1, SCN1B, AURKA, EIF3M, SLC35G5, OSGIN2, GPR62, POLR1G, CDKN3, H1-6, CTAGE9, ANKRD46, AANAT, ARHGAP26, SLC9C1, GNAO1, MRPS28, CDCA4, SECTM1, SAG, HELZ2, TCHH, APOA5, MPZL2, SH3RF3, CEP70, MELK, PRRG3, CCDC9B, HMGB1, ASPDH, MCM4, HMGB3, MYO1B, GPR17, FKBPL, LSMEM2, RPLP0, EXOSC2, AQP7, CYP2C19, WNT1, EIF1AX, ELMO1, SLC13A5, RHEB, TMPRSS12, SCN11A, ST3GAL1, MYLK3, FER1L6, GCK, RRAGC, RGPD1, MTCL1, TIMM8A, BCO1, F11, MRPS12, KCNK6, PSMG1, SLC35G1, CCDC88B, P2RX3, MLANA, GMNN, SRPRB, TRIM50, PPAT, SHFL, RIPPLY3, CYP26C1, NR2C2AP, CYCS, CPNE3, CYP3A7, SH3TC1, MRPL13, XKR4, ADH6, OVGP1, ABCA6, RMI2, GRIFIN, TLR9, ADAMTSL4, PCDHAC2, CREB3L3, WFDC9, FRMD7, TPTE2, COL22A1, MT1H, BRIP1, NCAPG, RPL38, NAA20, ADARB2, REC8, PNPLA5, MPP7, PLCB2, RPS21, RNF152, FBXO39, CBS, SEC31B, POLE3, ELOB, MROH2B, SNRPF, UBE2L5, GP6, PFDN6, TNFAIP3, RHOV, IL23A, SPDYE4, NMUR1, GATA3, TMEM272, UBE2E1, DNAAF4, CHST15, KIF21A, CDKN2B, NPIPA3, ERMN, DNASE1, TTC34, PDK3, PNMA1, MC1R, CYP2A7, PZP, ALDH1B1, KCNJ9, CDHR2, POLR2G, MCC, NME7, IFIT2, C6orf163, USP50, STX1B, POMP, HES2, MRPS10, RAD54B, S100A5, DTD2, HNRNPC, CNBP, AMN, JPH3, ENY2, MAP3K12, TYMS, RUMY2, NHLH1, SCGB2A1, KCNC1, UNC5CL, CCT2, PRR5L, RYR3, DCHS2, ZNF154, MRPL22, HSD17B12, RASA4, GRAMD1B, AMT, MUC5B, DENND5B, ZP3, SEM1, ANGPTL3, TESK2, EMC2, RPS16, ABCA5, RAB33A, TK1, ZNF695, PON1, AP1M2, NAT16, LRRC18, PRDX1, SCRN1, XKR7, DPY19L4, ITGA3, TM6SF2, NRIP2, MTUS2, PRDX4, SBK2, RPS2, TBXAS1, NUP37, HSD17B10, TRPV4, SSUH2, SPINK9, SSBP1, NR1I2, ANLN, BTBD19, PROX2, B3GALNT1, SLC10A1, MRPS23, CCT3, OIP5, AVIL, ROMO1, RAB10, ACE, RFC2, INSYN2B, ONECUT2, SLC34A2, PIGW, ATP7B, FAM151A, GPRASP1, PLXNA3, SF3B6, CACNG4, ABCC3, ST18, TMEM203, IQCN, SLC34A3, H4C5, PLEC, CKS1B, GAPDH, HIF3A, ITIH4, TIMM10, MEAF6, CENPVL3, MYO7B, EFCAB13, TBL1XR1, PKIB, GPR3, SEPTIN1, MCM6, HAPLN4, LSM5, C1orf21, KCNT2, TNFRSF25, MRPS35, PSMD2, DGKA, NCAM1, CYP27C1, OSBPL7, H2AZ1, COL27A1, RPS20, ARHGAP25, TXN, CKAP2L, FGF2, CDK4, CDC25C, H3-3A, SLC35F1, H3C4, TMEM128, ESCO2, ZCCHC17, SLC4A11, SSX2IP, RDH5, FXYD2, UBA52, DLEC1, DNAAF9, RLBP1, PLCH2, MYBPC3, SLC5A12, EIF4A3, SEZ6L, LGALS4, WNT6, TPCN1, FETUB, SPTSSA, BEND5, PRH2, COX7A2L, GCNT4, PHACTR1, MEIS3, LHX3, PRRT1, NHLRC1, BMP2, MRPL15, ATP5F1B, MICAL1, NDUFC2, POT1, UNC13D, RAD23B, MYO18A, PNPLA7, IHH, PTGDR, DYNLT4, JPH4, GEMIN6, DEGS1, TMEM216, MRPL30, ATP4B, CYP17A1, LYPLA1, LILRA1, GLB1L3, EIF3J, ATP5PO, IRAG2, MT1X, PPIL1, OR2D3, DMBX1, CEP295NL, PSTPIP1, RPL34, UBE2W, MROH7, CDH23, GRIN2B, FAT4, GFRA4, H1-1, PCDHB15, B3GNT7, SEC14L3, CNDP1, NDC80, SPTBN5, DDT, MRPL33, CTAGE4, SNRPE, PDCD5, NHSL2, UFC1, PIWIL2, PTK2B, RDH16, SFRP2, SEC14L5, RPL26, JAKMIP2, HRNR, SCGB3A1, CCDC136, MEST, HHIPL2, BCHE, NDUFB5, SIGLEC11, KREMEN2, MCCC1, FGD2, PRSS51, RPS10, MYRFL, MYO16, PTGER2, TMEM68, PNMA8B, FGD4, FAM241A, EEF1A1, NRN1L, CX3CL1, SCX, TMEM45B, HIGD1A, FAM178B, PIK3R6, COPG2, MMEL1, ACRBP, CCDC152, RAD51AP2, SHROOM1, OPTN, SLC22A2, KIFC3, GLYCTK, PHB1, CNIH1, ZBBX, IGSF10, LCAT, PTTG2, APEX1, CELF6, SAV1, CACYBP, GRSF1, DOCK11, ANG, GLI1, PTGES3, MSRA, NPM3, ANO9, MED31, ANXA13, TBX15, RPS14, SLC16A1, PSMG3, AGFG2, GPN1, TRMT9B, MCM2, FOXA3, MUC4, CCDC60, GYS2, CYP2D6, SKA1, FLG, PRDX2, ATP1B2, APOL5, TIMM17A, DCAF13, UNC80, TFB2M, L1CAM, PIK3C2B, TMTC1, FLACC1, TNFRSF19, HABP2, KIF23, LMO7, IFT57, ARAP3, GCAT, SULT1A4, SLC12A4, C14orf119, EBF1, HFE, COX5B, ZNF367, SPATA6L, CFAP58, RIPPLY1, MAMLD1, RAB40AL, MYO9B, TMEM186, NEK2, OR8B4, A4GALT, SOD1, TRANK1, ZNF608, SEMG1, ST8SIA3, TRPV3, SDHC, NR1H4, HNRNPF, FRMD4A, PPIAL4G, EPPK1, RASGRF2, OXER1, SPATA21, CARMIL2, TMEM132B, GARIN6, GRM6, WTIP, CDKN2C, BCL3, OTC, JAGN1, UQCRHL, RASD2, MT1A, EIF2A, SMIM24, DARS2, STPG4, FKBP1B, HAO1, KIF14, RBMS3, ODC1, TIPIN, AKR1C4, SRRM4, REXO2, CHCHD7, C2orf72, WDR86, LRP1, NT5E, BCL2L12, B4GAT1, OR8G5, EFHD1, FAM78B, NLRC3, RASL10A, DECR1, NDUFB11, SPOCK2, HJURP, ZNF454, NAT8, KLHL12, NOSTRIN, FABP5, TESMIN, GON7, CNTNAP1, PRMT3, RUVBL2, NHP2, FAM163B, CHRNA10, MYO15B, SLC25A5, CNIH4, TIAM1, OPN5, SKOR1, SLC22A25, UGT1A1, EXOSC5, DTNA, PPP1R1C, DTX1, EXTL1, MRPS25, GIPR, SORCS2, NRXN2, RPS3, SRXN1, BTF3L4, MSANTD1, UCN3, NSG1, MUC6, SLC22A7, PCDHGA11, AMELX, NMNAT3, STAG3, C1orf162, CETP, CCDC196, PRAMEF2, ASGR1, RASL11B, FAM111B, NR0B1, SPTSSB, C2orf78, ANGPTL8, KIAA0513, PHF24, NEK11, CCDC182, GPR75, NUTM1, UQCR11, ROBO3, SYN1, PRKN, FBL, HAO2, RGS2, FLRT2, SH3PXD2A, GYG1, SELENOT, DNAL4, PCDHGC4, RSPO1, RACK1, TMEM141, MT1G, FABP9, MED30, FAXDC2, TMEM9, H1-7, KCNH4, CTRL, UBE2N, LAMA5, ARMH1, SAP25, HIVEP3, UNC5A, SPAG5, FKBP4, TMEM60, TRIB1, MNS1, WFDC2, CGB7, CLIP3, MUC5AC, PROCA1, SLC4A5, AQP2, MND1, ZNF516, SH2D4B, DRD1, SHISAL2A, MICOS10, RAI2, CNKSR2, PCYOX1, MT1M, UBL5, TTC27, HMGCS2, AMOTL2, EGR3, TMEM229A, PLA2R1, RASGRP3, LRR1, KCNJ13, AHCY, H2BC5, SOX10, HSPE1, BDH1, LONRF3, TECTB, IKZF1, PRB2, LTAP1, CCBE1, CACNG8, GMPS, CDC6, PLA2G4C, RAMAC, FMC1, WDR3, SOD3, NPAS4, ATP5PB, CLEC1B, HIP1R, CBFA2T3, KPNA2, MRPL47, MAP6D1, OR1K1, ZG16, TNFAIP2, APOM, IL18BP, KGD4, DYDC1, CLCNKA, ARHGAP4, LRIT3, TPRKB, SSX5, SDHAF3, RPLP1, EXO1, PTDSS1, GABRE, RPL35, PRDX3, GET1, POLR2K, RNF128, SMPD3, PRAC2, CALHM1, FAM177B, PLEKHG5, MEP1B, PRPH2, IGFALS, FANCB, RPL23, FAM25A, TPX2, RPS12, LRRTM2, PPA2, A1CF, TXK, C13orf42, PATE3, SLC8A2, NRCAM, PMVK, UGT2B4, BHMT2, DTL, TMEM87A, RASGRP4, ASPNAT, TAFA1, SLA2, SGK2, CPN1, RAPH1, ARL6IP1, OTP, FAM9B, PP2D1, TXNDC17, UTP18, ELAVL4, ARK2C, RPL36, NCAPH, SCML2, TSPYL6, LAT2, CRYBB3, TIMM9, CHAF1B, BCO2, MORN5, CCDC42, MTFR1, AGAP2, DPF3, SFXN3, STARD9, PPIE, SKA3, DPCD, MRPS17, CNTN6, CCT7, ATP2B4, ITIH2, SLC22A1, HORMAD1, BTBD18, C16orf86, TMEM237, NPPA, FAM47C, RRS1, PRPF4, UHRF1, FMNL1, RBKS, ANGPTL6, ACOT1, KCNMB4, ESRP1, PPP1R3C, RPL12, SHB, GCSAM, CYP4A11, MRPS18C, FDX1, KIF4A, NFATC4, MSH2, SPACDR, MTMR7, MTERF3, MARS2, NARS2, KSR1, TNS2, UBE2T, AP1AR, FKBP3, MASP2, CEND1, TCAF2, NFKBID, POU1F1, TMEM147, CDC20, PHYHD1, TFAM, PTPRE, CCNE2, CENPU, NAALADL1, NPR2, RPSA, ACSL5, TOMM20, GPX2, SNRPD2, VILL, ADAMTS10, BOLA2, RPS18, HCN4, TMEM52, KLRC4, RPL14, ENPP6, CEMIP, ANKRD11, MISO1, SLC16A10, FANCF, MAMDC4, SCN2A, NR2E3, GAB3, CD22, ABCC6, GPR148, COX6C, SPEG, NIBAN3, PSORS1C1, RPGRIP1, NOP10, AMZ1, MBD3L1, KIF12, HPRT1, FBXL8, CDH17, GGCT, OR52I2, HMGN2, CCT4, KIR2DL4, SLCO4C1, DHX40, MYOM1, MIOX, PARP6, SLC14A1, WDR76, PRPH, VWA7, NLRP6, FH, ECE2, ENSA, DMGDH, LACTB2, MRPL19, LTBP4, BTNL9, LIME1, SLC5A10, RASA4B, PAIP2B, MT1F, MBOAT4, GH1, SNTG1, RAN, CIMIP7, OR5C1, SPC25, CACNA1A, DENND2D, MOB3B, SPATA46, MYCBP, CCDC187, ZSCAN31, MAGEF1, NUF2, NLRC5, MEGF6, NPFFR1, KALRN, C1QBP, TIMCC, MAN2C1, SMKR1, STAT5A, SNPH, ZWINT, FBXO45, POLR1C, PRELID3B, RPL37A, LHFPL7, CHDH, MYO15A, LCN1, PTRHD1, DCUN1D5, PITPNM2, BAIAP2L2, MAGEB17, GP9, SPCS1, ADAD2, EIF3I, HS6ST3, PRCD, SVIP, LSM2, AGRP, POU5F2, BMX, PROZ, TMEM70, PSMA2, ALOX15, TPRG1, PRSS48, MPPED1, RNF175, UBE2C, SLC22A4, ABCB4, RPP40, RGL3, LAMTOR5, MMP25, SAMD3, SPAG4, ANKS4B, MRPL24, PDE4D, CD1D, PIGX, KIFC1, EBF4, CACNA1C, OR51B4, UPB1, DNAJC19, MAD2L1, CTSV, B3GNT5, SLC16A8, SLC22A3, TBX20, PIWIL4, YWHAQ, ADGRG7, SLC16A6, RNF213, HYAL1, SLC22A10, IL17REL, RPL31, ALDH9A1, PM20D2, ASTN1, UBE2U, GDPD5, RAD51C, KLF8, OR2AE1, LSM6, GTSF1L, MEA1, ACTRT3, MSS51, STK3, POLR1F, SFXN4, TAF15, PARK7, TYW2, GUCA2B, PRKAR2B, APOF, BRK1, RAPGEF3, PYURF, RFC3, WWC2, IQGAP2, TM4SF20, STK32B, SLC17A3, TG, RBBP7, AHSA1, ARG1, NT5C1B, PDRG1, ADIPOR2, SERPINF2, RPL26L1, SSTR5, ATP5MF, TCF19, SLFN12L, ATAD2, GPR150, HADHB, MRPS6, FCRLB, SERPIND1, CLGN, STAT6, CFAP299, SLC16A4, TLDC2, FRMD3, MTFR2, ZFHX3, UBASH3B, ZBED8, EPHX4, BUB1, STOX2, DCHS1, TEX30, FMN1, CPN2, CFP, MADCAM1, PBK, OR4C6, MTHFD2, KCNIP2, TACR2, PAPPA, TRIM22, CIMAP1B, BRI3BP, CLDN24, ITGB3BP, SLC9A5, POLR2H, HLTF, SNX32, LRRC36, CCNB2, SLCO3A1, PLA2G6, ERVFRD-1, TCF7, L2HGDH, FLRT3, ARHGAP31, LDHA, FAM50B, NEUROD2, BOLA2B, SLC13A4, SCARF1, PIPOX, DUXB, GUCA2A, YWHAE, IFFO1, SVOP, PHKG1, LOXL4, PCDHGB3, SETBP1, CCDC175, IL17C, AHNAK, PSAT1, RPL18, TBCCD1, RPS9, REG4, SDR42E2, FLT4, EOMES, MTNR1A, REC114, PCDHGC5, SNRNP25, NDUFB3, RAD51, IQANK1, OIT3, SORBS3, FAM170A, CHKB, PCLAF, TTC24, KLHDC9, TAF9, EXOSC7, GOLGA8M, UPP2, RHBDL3, AZIN1, PROC, PHGDH, SLC32A1, CLPP, HMGCS1, NLGN3, CYC1, CYP8B1, PSD, SUCLG1, RBIS, PRSS37, SYNE1, PEX7, TSPAN32, NFAT5, COA6, CCDC138, RPL6, KCTD19, JPT1, CLEC18A, JSRP1, AMPH, TTBK1, RPS13, MPP4, C15orf62, SPCS2, TTK, ANO7, B3GNT8, SLC17A1, CASTOR2, OSTN, CHEK2, CACNA1F, MRPS7, RUVBL1, COX7A2, ACBD7, SLC49A3, TAC4, HAAO, HCN3, FMNL3, ITPRIP, OR2B2, GPATCH4, INF2, ITGA7, ST6GALNAC5, EPOR, PTTG1, SAXO4, ACACB, UQCRB, ACAT2, PAK1IP1, OMG, NDUFS5, CENPW, IFITM10, GMCL1, ERAP1, ADGRG5, CD5L, TIFA, RPS5, BCAS2, ADCY4, TSSK3, PYROXD2, NUGGC, DNMT3L, PLD6, OPRPN, VSIG8, PDHX, GDPD4, TP73, DTHD1, DISC1, GMIP, SH2D7, POPDC2, HEATR9, OSBPL6, TRIP13, CYP2A6, RTBDN, CPNE5, LSM7, CCT8, KDM4E, ABCB1, PPP1R16B, NIFK, KAT2B, RPL7, SLC67A1, RPL15, SORCS3, NUSAP1, SOX5, PTGER1, CENPM, DLGAP5, GTF2H3, TRMT61B, YRDC, TEP1, SHANK2, SAAL1, DNAI2, LMNB2, SNRPC, TOMM7, PATL2, COL11A2, IFNL2, CCNA2, FZD6, SLC16A2, CENPX, PFN2, AIF1L, SNED1, MST1, PGCKA1, EPOP, KIF15, HSP90AA1, ANO2, NDUFB10, HMGB2, RPS7, CDCA8, ATP5MC3, MROH8, GOLGA8K, GPR18, MRPL50, NLRP4, FNIP2, EBNA1BP2, ELOC, DEPDC1B, LENEP, BIRC5, SPDYE1, NEURL3, RPA2, ZC3H12D, SULT1C3, C19orf38, SLC22A9, DPY30, NAP1L1, CCR9, SCN3A, PCDHGA8, RPS28, MAB21L1, PHF5A, C5, NPIPB11, NME1, OR14K1, ZNF80, BCL11A, BOLA3, SQLE, FAM186B, ARMC1, IFTAP, BARHL1, PCBP3, ZNF639, NUDCD1, NCBP2AS2, STMP1, APOO, LAGE3, NOTCH1, SMLR1, FBXW10, HNF1A, KRTAP12-1, RACGAP1, DEPDC1, RAB29, HELLS, ECT2, ATP5MC1, FXYD1, LGALS14, ST6GAL1, TMEM72, KNSTRN, RRM2B, ZNF239, NEIL1, TRIM61, PKHD1, PACC1, SHANK3, PRAP1, NTRK3, RFPL4AL1, MOGAT3, PABPC3, RBM46, NCAPG2, ARSG, TMEM98, POLR3K, MS4A4E, RPL3, PLEKHG2, TCP11L2, MROH1, ADAM8, DENND3, CDCA3, SYPL1, SPC24, SPRY3, GAR1, FCRL4, ESD, PCDHB16, TMEM258, RUMY3, C2orf15, RPS8, ALDOB, RPS27A, RPA3, FAS, DNAH17, CARNS1, ERH, PLCG2, IL21R, RCN2, CCDC141, CDHR5, PGGHG, HPX, SFRP5, RCVRN, CIITA, CABP1, MICALL2, RFK, SULF2, EXOC3L4, PSMA1, IHO1, KLK1, INSYN2A, OR51I2, KCNS1, DTX4, KCNH8, TNFRSF14, DYNLT2B, TRPC5, THUMPD2, TGFB1, CUBN, PIGF, RPL24, NTN3, HSF4, LEAP2, VENTX, A3GALT2, PVRIG, STON2, SH2D3C, COA4, SERPINA11, FEN1, XAF1, PCDHGA12, BIN1, PRAM1, CARMIL3, TOMM5, CRMP1, ALS2CL, LDLRAD2, UNG, ABTB3, TSTD1, RIMBP2, CSAD, CDC45, SAMD4A, CMTM1, TATDN1, PMFBP1, EIF4A2, SDC4, CLCN1, NEUROD1, KPNA7, FFAR2, PCNA, CCNB1, NPFF, CYS1, PTPRH, KLHDC7B, DLEU7, LDHAL6A, ANKDD1A, HPD, RIPOR3, GARIN1A, PRLR, CDK1, KIAA1217, TMEM230, PIK3AP1, BSN, RPL35A, CNTF, SLC25A6, DYSF, NAT14, NBEAL2, ERAP2, ACTL6A, CHCHD4, SNRPG, MYO1G, PCDHGA6, SOAT2, NHERF4, NDUFB6, LSM3, RAB37, C16orf96, PARPBP, FITM1, SPAM1, LBH, CALML6, RPL28, CTPS1, YWHAZ, ASXL3, NAV3, ABCA10, PSMB5, PPFIBP2, TPPP2, MEIS1, TMPRSS7, ACTR6, ELOVL5, GINS1, MPP1, PTPRQ, KLKB1, NOP16, ARSA, TEDC2, PLCE1, HVCN1, PRRT2, HAUS7, ADCY10, MRPL45, ZNF714, GPN3, PSMB7, CACNB2, SPDYE6, CIMAP1C, NUDT13, TMEM97, ERCC6L, PRC1, TNS1, DSCAML1, NSMCE2, RMI1, LIN7A, NLGN1, TRIM59, TRPM2, DEFB136, MRTO4, MRPL3, PDCL3, PRMT5, SLBP, HSFX1, RFTN2, RPS15A, RPL23A, NUBPL, FSTL4, KMT2D, SPATA18, IAH1, RAD1, VDAC3, EDN2, MT1E, ASF1B, PCDHGB6, PML, HEPACAM, SEMA6A, TRO

Column: 12964_2024_1977_MOESM2_ESM.xlsx-Table_S8-Supplementary_Table_8_Differentially_expressed_genes_between_the_high-_and_low-risk_groups_in_TCGA-PRAD
Genes (465): S100A14, CCDC8, ORM1, DRD1, GSTM2, TPM2, CXCR2, PCP4, SMOC1, PGM5, RNF175, DPT, TRO, ARHGDIG, MYL9, TMEM40, MT1G, DIRAS2, BEX1, SERPINB5, LDB3, HAPLN2, RLN1, FOXB2, C8orf88, MT1E, FGFBP1, RHBDL3, NXPE4, ATCAY, ACSS3, ENPP6, SCGB1D2, ADAD2, SLITRK2, DEFB1, GALNT9, PI16, MEIS2, MCF2, CCK, CSF3, PHYHIP, MPZ, DUOX2, PON3, SCN7A, CAPNS2, RSPO2, COL23A1, ANKRD35, GAS1, KRT4, ADGRL3, CNN1, CKM, SLC47A1, RHCG, CDC20, AKAP19, UGT2B15, CDC42EP5, HOXD10, HOXD13, HJURP, P2RX2, PNCK, PTPRT, IQSEC3, CACNG1, CLVS2, NLRP9, GATA3, LRRN3, KRT14, CYP4F12, PAK5, GPX2, QPRT, SRD5A2, PHYHD1, SLC16A5, PDZRN4, PIK3C2G, PTN, CYTL1, SLC5A8, KIF4A, B3GALT2, CTF1, GTSE1, PENK, FLRT3, RRM2, KCTD14, PBK, EFS, GABRE, PPARGC1A, SLC38A4, LMOD1, GDF10, SOX15, PDE11A, NPPC, NIPAL4, NKX6-1, HMMR, CENPF, MYOCD, SLC52A1, OLFM4, LY6G6D, SCNN1G, TSLP, HSPB8, PDIA2, WSCD2, GLB1L3, ROR2, KRT13, PLIN4, LRFN5, EPHB1, DACH2, WIF1, DPYS, CYP27A1, RPRM, KCNJ6, BNIPL, DLK2, HS3ST3A1, CD300LG, SLC39A2, CYP11A1, GRIA3, SLC7A4, FGFR2, SPMIP8, DSG3, CHRNA7, CYP4B1, PLAAT5, EYA1, GRIN3A, SLC2A4, TNS1, KRT17, NCAM1, KRT15, SELE, UPK1A, SLC44A5, TTC29, VTCN1, MPP2, SHISA9, TMEM35A, GNAO1, CLIC6, CYP3A5, RNF112, CHD9NB, CXCL17, NELL1, MAL, CMTM5, FAM124A, GALR1, NRG2, HOXD11, TMEM252, HPSE2, LGR6, MEX3A, ALDH1A2, NEIL3, HAAO, MUC4, PLA2G4D, MYH11, GPX3, VIT, NYNRIN, C16orf89, TGFB3, IL36R, TUNAR, CACNG4, IP6K3, DYTN, P2RY2, CD177, CLCA4, MROH7, CENPA, CST2, ARHGAP40, CHRDL1, VSIG2, EYA4, DUOXA1, ITPRIPL1, MELK, TGM4, ASPA, FLNC, ADCY5, DUOX1, SYNM, MASP1, CCDC169, NKAIN1, FLNA, SPEG, PTCHD1, BMPER, CD38, NOS1, NECAB1, RPE65, RGN, WNT6, RBFOX3, TWIST2, CLXN, ATP1A2, DMKN, AQP5, ADGRB3, PEBP4, NDP, TRHDE, LGI3, ACTG2, GABRQ, LCNL1, CPNE6, LTF, DLX1, PROM1, GJB3, GSTP1, NRG1, IGSF1, NKAPL, SLITRK3, LCN2, CFTR, LIX1, MYH6, PCDH7, JPH4, ERN2, SLC2A5, RBFOX1, STAC2, CAPN6, CHP2, DLGAP5, PADI3, PRAME, CLCA2, GLIS1, ANKRD34B, ESPNL, SORCS1, NEFH, GLDN, ANGPT1, SYNDIG1, ADAM33, DMBT1, FGF10, CPXM1, MISP, UBXN10, P3H2, SGCA, FBLN1, PI15, PRKCB, LRP1B, ISM2, TRPM6, MYBL2, SYNPO2, FREM2, L1CAM, TRPC4, PGAP4, UNC5D, FHL1, SNAP25, EN2, MEIS3, GJB5, ANO4, PYGM, EXO1, CES1, TOP2A, GSTA1, LRRC31, DLX2, NRXN1, HSPB6, FOLR1, CDH22, PAK3, DGKG, SKA3, EDN3, MT1M, AOX1, NTRK3, SCGB1A1, SLC15A1, SCN2B, CDH19, KCNJ15, PMP2, HMGCLL1, F5, RSPO3, ACTA2, KY, ASXL3, FAT3, KCNC2, GPR87, SCGB3A1, SHISAL1, KANK4, APOBEC3C, RND2, NKX2-2, DES, PRIMA1, ANO5, SLC18A2, PTGDS, LSAMP, NRK, CYP4F2, SGCG, UBE2C, TMEM132C, ORM2, GFRA1, KIAA1210, FAM107A, C7, MT1A, ALOX15, TP63, PCDHB8, CPA6, P2RX1, CA14, SACK1B, CALML3, CASQ1, TRIM29, CRISP3, JPH2, ASB2, NPAS4, COL4A6, TMED7, HIF3A, PAH, SERTM2, KRT23, TPX2, MSMB, PCSK2, TCEAL2, CHI3L2, TNS4, KRT7, EVX2, ACTC1, FRMPD4, PCYT1B, SLC22A3, FAM153A, KCNMB1, S100B, OXER1, OGN, KCNG3, LAMB3, GRIN2A, VGLL3, PAGE4, FOXI1, MSLN, ALDH3A1, B3GNT6, LY6G6F-LY6G6D, STAC, AOC1, CCDC178, WNT3A, MYL3, HSD17B13, ACTA1, SLC14A1, FAT2, AZGP1, DCHS2, GJB4, PRDM8, GSTM5, SRARP, VSNL1, ANPEP, COL9A1, PPP1R1A, PDE1C, CEND1, ABO, CDHR1, CCBE1, ADRA1A, PROK1, ADCYAP1R1, PCP4L1, CHST9, PGR, PTGIS, LY6D, INSRR, RASL12, ALOX15B, COL17A1, SNAI2, FAM240C, PLP1, TENT5B, WFDC2, PAX1, SSTR1, FBXO17, NCAPG, DEPDC1B, MNX1, SPMIP5, KIF20A, KRT5, ADRA1D, XKR4, LRRTM1, CRIP3, ACOX2, L3MBTL4, NEK2, NTF4, FOSB, ANGPTL1, MYLK, CDK1, HECW1
